Gene lists read by software from the paper's tables and supplementary files (Rummagene). Names were converted to human gene symbols, whatever the organism studied; row order is not kept.

Genes (5): AHNAK2, CD40, IL12RB1, SPPL3, TNPO3
Column: v1.xml-Table_1-Locus

Paper: PMC12124972
